Gene lists read by software from the paper's tables and supplementary files (Rummagene). Names were converted to human gene symbols, whatever the organism studied; row order is not kept.

Genes (107): ADAMTS4, AGO3, AHDC1, ANKRD65, AP4B1, ARNT, ATP8B2, C1QB, C2CD4D, CAPZB, CCDC27, CDC42SE1, CGN, CLCC1, COL24A1, COL9A2, COLGALT2, CPTP, CTBS, CTSS, CYB561D1, DENND2C, DLGAP3, DUSP12, ENSA, EVI5, F11R, FBLIM1, FDPS, FRRS1, GABPB2, GATAD2B, GDAP2, GLMP, GNAI3, GOLPH3L, HDAC1, HFM1, HHIPL2, IFT25, INPP5B, INTS3, ITGB3BP, KCNJ10, KCNN3, KIAA0319L, KIF17, LDLRAD2, LEPR, LRIG2, LTAP1, MAP3K11, MAST2, MINDY1, MYO1F, MYOG, MYSM1, NBPF1, NBPF9, NECTIN4, NES, NMNAT2, NPHP4, OSBPL9, OTUD7B, PAX7, PFKFB3, PIGV, PLEKHG5, POLR1A, PRCC, PRDM16, PROK1, PTBP2, PTGER3, PTPRU, RHBG, RPAP2, SDHC, SEC22B, SH3BGRL3, SHC1, SHE, SIKE1, SLC16A4, SLC30A7, SLC35A3, SLC35D1, SLC6A9, SMIM12, SNIP1, SNX27, SPRED2, SPSB1, TCEANC2, TDRKH, TGFBR3, TMEM167B, TMEM200B, TNFRSF18, TPM3, USP33, USP34, VCAM1, XKR8, YY1AP1, ZNF687
Column: Table_4.xls-supplementary_materials_S4-Gene
Caption: the same time, we predicted the target genes of significantly differentially expressed miRNA ( **Supplementary Materials S4**)  Click here for additional data file

Paper: PMC9135970
